Paper: PMC10959667
Gene lists read by software from the paper's tables and supplementary files (Rummagene). Names were converted to human gene symbols, whatever the organism studied; row order is not kept.

Column: mmc2.xlsx-Sheet1-Unnamed_1
Genes (26): CD24 COXFA4L2 CRACR2B CREB3L1 EGLN3 GSN HES6 IL13RA1 KLK11 KLK12 LGALS4 LYZ MARCKSL1 MGLL NPDC1 OCIAD2 S100A6 S100P SH3BGRL3 SLC12A2 SMIM22 SOX4 TAGLN2 TFF3 TMSB4X WFDC2

Column: mmc2.xlsx-Sheet1-Unnamed_2
Genes (89): ACE2 AKAP19 ALDOB ANPEP APOA4 APOB APOBEC1 APOC3 AQP10 ARG1 ARL14 ATP8B2 C11orf86 CDH16 CDHR2 CDHR5 CHP2 CP CREB3L3 CUBN CYP27A1 DAB1 DYSF EMP1 ENPP7 ERICH4 FABP1 FABP2 FAM13A GNRH2 GPA33 GPD1 GPR157 GPR15LG GSTA1 GUCA2A GUCA2B GUCY2C KLK1 KNG1 LEAP2 LGALS14 LGALS3 LGI4 LOX MAF MEP1A MLN MS4A10 MSR1 MTTP MUC17 NAALADL1 NR1H4 NR1I3 OXT PCK1 PTPRR RBP2 RNF186 RRAGD S100G SERPINC1 SERPIND1 SHBG SLC11A2 SLC15A1 SLC26A3 SLC2A5 SLC39A4 SLC3A1 SLC51A SLC51B SLC5A11 SLC7A9 SULT1B1 SUSD2 TM4SF20 TMEM253 TMT1B TNFSF10 TSPAN12 TTC36 TTC7B TTR TUBAL3 XPNPEP2 ZG16 ZNF575

Column: mmc2.xlsx-Sheet1-Unnamed_3
Genes (101): ADAM8 AGO2 AGR3 ANXA13 AQP3 ASPH AZGP1 BAG1 BBX BCAS1 CANT1 CCDC28B CD24 CDC42EP5 CDKN1C CFAP65 COXFA4L2 CRACR2B CREB3L1 CRIP2 DERL1 DNAJC10 DYRK4 EDEM3 EGLN3 FAM114A1 FAM174B FCGBP FHL2 GFUS GMDS GNE GSN GUCA2B GUK1 HES6 HOXB9 HPCAL1 IL13RA1 IL4R KCNK6 KIAA0319L KLK11 KLK12 LGALS4 LIMCH1 LPCAT1 LRATD2 MB MCF2L MGLL MLPH MUC2 MUC5AC NEURL1 NME3 NPDC1 NUCB2 NUDT22 P4HA2 PDIA5 PHLDA2 PLXND1 POLM PRSS2 PRSS23 QSOX1 RAB26 RAB27A RAP1GAP RASA4 RCN1 S100A4 S100A6 S100P SCNN1A SEC16A SEL1L3 SELENOM SH3BGRL3 SKIL SLC12A2 SLC36A4 SMIM22 SPDEF SQLE ST3GAL4 STIM2 STXBP1 TAGLN2 TFF3 TMEM61 TMSB4X TPD52 TRIB1 TSPAN13 TUT7 WFDC2 WLS XBP1 ZBTB20

Column: mmc2.xlsx-Sheet1-Unnamed_4
Genes (15): ADH6 DLL1 FGG IGDCC3 NR2F1 OLFML3 PLA2G2A PROX1 SERPINF1 SI SMOC2 SORBS2 SPINK1 TFF3 TNFRSF19

Column: mmc2.xlsx-Sheet1-Unnamed_5
Genes (77): ADI1 ALCAM ANXA13 ARHGAP32 ASCL1 BAZ2B BCL7A BTBD3 BTG2 CACNA1A CBFA2T2 CCDC112 CD24 CDC42EP3 CDK5RAP1 CDKAL1 CDKN1C CEP170 CFAP65 CLPS CPE CXXC4 DBN1 DEPP1 DLL1 DLL3 DNAJC12 DPEP1 EID1 FAM241B FGD4 FOXA2 FREM2 FSD1L GADD45G HEPACAM2 HES6 IGDCC3 IHH IL13RA1 INSM1 KCTD12 KLK12 MAP4K4 MAPK8 MCF2L MDK MEX3A MIMS2 NAIP NEURL1 NR2F1 NREP PAX4 PCBP4 PCSK1N POU2F2 PROX1 RAB3B RAMP1 RASD1 RBP1 REEP1 RGS2 RTN2 SBK1 SEC11C SLC25A29 SOX4 SSTR2 STMN1 TMEM132A TP53I3 TP53INP1 TPCN1 TUBA1A ZBTB18

Column: mmc2.xlsx-Sheet1-Unnamed_6
Genes (536): ABCD1 ABCG1 ABHD2 ABLIM3 ABO ACACA ACAP1 ACSL1 ACTR3C ACVR1 ADAM15 ADAM8 ADGRF1 ADIRF AGRN AGTPBP1 AHNAK AHNAK2 AKR7A3 ALPK3 AMIGO2 ANGPTL4 ANKH ANKRD22 ANKRD45 ANO3 ANTXR2 ANXA1 ANXA13 APLP1 APOL1 AQP1 AQP5 ARAP2 ARC ARFGEF3 ARHGAP29 ARHGDIG ARHGEF28 ARRDC3 ARSD ATOSB ATP10B ATP1B1 ATP2C2 ATP7A AXIN2 AZGP1 B3GALT4 BACE2 BBLN BBX BCAP31 BCAS1 BHLHE41 BMP4 BTBD16 BTNL9 C19orf33 C6orf15 C9orf152 C9orf85 CA12 CA9 CALB2 CAPG CAPS CARD19 CARNMT1 CAV2 CCDC112 CCDC9B CCNO CCPG1 CD14 CD151 CD24 CD44 CD47 CD55 CD58 CD82 CDA CDKN1A CEACAM5 CEACAM6 CEACAM7 CEMIP2 CFD CFH CHMP4C CHRM3 CIB1 CISD3 CLDN12 CLDN3 CLIC3 CLIP4 CLMB CNOT12 COL17A1 COL9A3 COPZ2 COXFA4L2 CRABP2 CREB3L1 CRIP2 CRYBG1 CRYBG3 CST6 CTSD CTSS CTTNBP2 CTTNBP2NL CTXN1 CYB561 CYP1B1 CYP3A5 DAP DAPK1 DCBLD2 DEGS2 DENND2D DERL1 DGKH DHRS9 DMXL2 DNAJA4 DNASE2 DNM1 DPY19L1 DSC2 DYRK1B ECM1 EEF1A2 EFNA5 EFNB1 EFR3A EGLN3 EHD2 EHF ELOVL1 EMC10 EML2 EMP3 ENO2 ENPP4 EPB41 EPHB6 EPS8L1 ERMP1 ERRFI1 ETS1 ETS2 EVA1B EVPL F8A1 FAM110C FAM174A FAM3D FAM91A1 FANK1 FAT1 FBXO32 FFAR4 FHL2 FMN1 FRY FSIP1 FTH1 G6PD GALNT12 GARIN5A GBP3 GCLM GCNT3 GDF15 GIPR GJB2 GJB3 GJC2 GNA15 GNAI1 GNE GPT GPX2 GRK3 GRN GSTO2 GTPBP2 GUK1 HAGHL HIVEP2 HK1 HLA-A HLA-B HOXA10 HOXA11 HOXA13 HOXA5 HOXA9 HOXB3 HOXB4 HOXB5 HOXB6 HOXB8 HOXB9 HS3ST1 HSPB1 HSPH1 IDS IER3 IFI27 IFI44 IFI6 IFIT1 IFITM2 IFITM3 IFT172 IFT57 IFT74 IGFBP4 IGFBP6 IGFL4 IL20RB INPP4B IQANK1 IRF5 IRF7 ISG15 ISG20 ITGA3 ITGA6 ITGB4 ITGB6 ITGB8 KANSL1L KCNC3 KCNK1 KCNK6 KCNQ1 KDM7A KLF2 KLK10 KLK11 KLK6 KRT16 KRT17 KRT18 KRT20 KRT7 KRT8 KRT80 LAMA3 LAT LAT2 LCN15 LCN2 LEMD1 LGALS1 LGALS3BP LGALS4 LGALS9 LIMCH1 LIMS2 LIPH LMTK3 LPCAT1 LRATD2 LRG1 LRP8 LUM LURAP1L LY6D LY6G6C LYPD6B LYST LYZ MAFB MAL2 MAN2B2 MAP1LC3A MAP3K5 MB MFSD6 MGLL MIA MICALL2 MKNK2 MLF1 MLPH MMP7 MROH6 MSN MT1E MT1X MTMR10 MTURN MUC13 MUC15 MUC16 MUC21 MUC5AC MX2 MYEOV MYOM3 MYRFL NAALADL2 NAPRT NDRG1 NEBL NFIB NFIC NFIX NGEF NHERF2 NHSL3 NIBAN1 NIBAN2 NME3 NOL3 NOXO1 NPDC1 NPSR1 NT5E NTSR1 NUP62CL NUPR1 NXPH4 OCIAD2 ONECUT2 OSTF1 P4HA2 PADI1 PAQR5 PARP8 PCDH1 PCED1B PDGFB PDLIM4 PDZK1IP1 PGK1 PHF11 PHF20L1 PHLDA2 PHLDA3 PIERCE2 PITPNC1 PKM PLA2R1 PLAAT4 PLAUR PLEKHH2 PLK3 PLPP2 PLXNA2 PLXNA3 PLXND1 PMEPA1 PODXL POLM PPIC PPM1N PPP1R18 PPP1R1B PRAP1 PRB1 PRB2 PRNP PROM2 PRR5L PSAT1 PSCA PSENEN PSORS1C1 PTGS2 PTK2 PTK6 PTPRB PTPRH PYCARD PYGB QPCT QSOX1 RABAC1 RAP1GAP RAPGEF3 RARRES2 RASA3 RASEF RASSF6 RGS17 RHBDF1 RHBDL1 RHBDL2 RHOV RNASET2 RNF39 RNF43 RRAS S100A11 S100A2 S100A4 S100A6 S100P SACK1A SAMD12 SAMD9 SATB1 SBSPON SCEL SCNN1A SDC1 SEL1L3 SELENOW SEMA3C SEMA4B SERINC2 SERPINB7 SERPINE2 SETD7 SFTA2 SGCB SGMS2 SGPP2 SH3BGRL3 SH3BP2 SH3GLB1 SH3KBP1 SHISA4 SKAP1 SKIL SLC12A2 SLC16A3 SLC1A5 SLC22A4 SLC25A22 SLC29A4 SLC2A1 SLC37A1 SLC38A5 SLC44A4 SLC45A4 SLC46A3 SLC52A3 SLC5A1 SLC6A14 SLC7A1 SLC7A11 SLCO4A1 SLFN5 SLITRK6 SLPI SMAD6 SMARCA2 SMIM22 SMIM29 SMIM5 SNCG SNTB1 SOD3 SP100 SP140L SPDEF SPINT2 SPNS2 SPRR1B SPRR3 SQLE SREBF1 SSBP2 ST3GAL1 ST3GAL4 STK39 STXBP1 STYK1 SULT2B1 TACSTD2 TAGLN2 TANGO2 TBC1D17 TCIRG1 TCN1 TCN2 TESC TGFA TIMP1 TIPARP TLE1 TM4SF4 TMC4 TMC5 TMEM238L TMEM54 TMEM59 TMEM65 TMSB4X TNFAIP2 TNFRSF14 TNFRSF21 TNNC2 TNNT1 TNS2 TOR4A TP53 TP53I11 TPBG TPM2 TPPP TPPP3 TRIB1 TRIM29 TRIM47 TRPS1 TSC22D3 TSNARE1 TSPAN1 TSPAN5 TSPO TTLL7 ULK1 UPK3B VANGL1 VEGFA VLDLR VSIG10L VSIG2 WASHC5 WFDC2 WLS ZBTB20 ZBTB7C ZFAND5 ZG16B ZHX1-C8orf76 ZNF467

Column: mmc2.xlsx-Sheet1-Unnamed_7
Genes (207): A4GALT AAK1 ABCC5 ACKR2 ADAMTSL4 AIF1L ALPG AMOT APMAP ARHGAP29 AXIN2 BASP1 BCAT1 BEX3 BMP7 CADM1 CAPN1 CAV1 CD24 CDC25B CDK6 CDKN1C CFAP300 CLIC3 CLMP CMTM6 COTL1 CPVL CRIM1 CTDSPL CTNNAL1 CTSL CTSV CYB5R1 DAB2 DAG1 DLC1 DNAJC15 DNMT1 DNMT3B DOCK9 DSC2 DSP DYNLL2 EGFR EGLN3 EMP2 ENAH EPAS1 ERVH48-1 EXPH5 FABP5 FABP7 FADS2 FAM89A FEZ2 FHL2 FKBP4 FLNA FLOT2 FOLR1 FOXJ2 FRMD4B FSTL3 FUT8 GABARAPL1 GATA2 GATA3 GM2A GNA12 GPC1 GRHL1 HK1 HMGB3 HSD17B1 HSPB1 IDH2 IFI6 IFITM2 IFITM3 IGDCC3 IL6ST IQGAP2 IRX2 ISM2 ISYNA1 ITGB4 ITPRIPL2 KCNN4 KSR1 LAMA1 LAMA5 LARGE2 LRP2 LY6E MBNL3 MDK MED16 MLLT1 MMP14 MPP1 MSX2 MTHFD1L MUC15 MYH10 MYL11 MYO7A MYOF NABP1 NCOA3 NECTIN1 NEDD9 NEK6 NEURL1 NFE2L3 NLRP2 NOTUM NR2F2 NR6A1 NRP1 NTAN1 NUP50 PAGE4 PARP1 PDE4D PEDS1 PKIB PKP2 PLS3 PLXNA1 PMEL POGLUT3 POMC PPFIA1 PPP1R9B PTGES PTK7 PTN PTPRU QKI RAB11FIP4 RAB31 RAI14 RASSF8 RBPMS RCN1 RYBP S100A11 SACK1D SALL4 SASH1 SEMA4C SEMA6A SH2D4A SH3BP5 SHISA5 SHTN1 SKP2 SLC1A3 SLC29A1 SLC2A3 SLC44A2 SLC5A6 SLC7A2 SLC7A5 SLC7A6 SLC7A8 SMAGP SMARCA2 SP6 SRM STC2 STS SYNE2 SYNGR1 TACC1 TACSTD2 TBL1X TBX3 TCEAL9 TEAD1 TEAD4 TFAP2C TGFBR3 TGM2 TIMP3 TINCR TMEM52B TMPRSS13 TMSB4X TNFRSF19 TNNI2 TNPO1 TOMM34 TPST2 TSPAN5 TUBB2B TUBB6 UBAC1 UBASH3B VWA1 WFDC2 XAGE2 YAP1 YPEL3 YWHAH ZFP36L1

Column: mmc2.xlsx-Sheet1-Unnamed_8
Genes (156): ACTL8 AKR1B1 ALDH1L2 ANKRD1 ASF1B ATAD5 AURKB BCAT1 BLM BMP7 BRCA1 BRCA2 BRIP1 BUB1B C21orf58 CADM1 CCDC141 CCND2 CDC6 CDCA4 CDCA5 CDCA7 CDK1 CDT1 CENPF CENPH CENPK CENPM CENPU CENPW CHAF1A CHEK1 CLMP CLSPN COCH COL2A1 COTL1 CRABP1 DCDC2 DEPDC1B DHFR DIAPH3 DKK1 DLGAP5 DNA2 DNMT1 DSCC1 DTL E2F1 E2F8 EEF2KMT EME1 ERVMER34-1 ESCO2 FAM111B FAM161A FAM216A FANCA FANCB FANCI FEN1 FGFBP3 FOXM1 GAL GINS1 GINS2 GNAL H1-5 H3C2 H3C8 HELLS HJURP HMGB2 HMMR ICAM4 IRX3 ITIH2 KIF11 KIF15 KIF18B KIF23 KIFC1 LAMA1 LRRCC1 MAD2L1 MCM10 MCM2 MCM3 MCM4 MCM5 MCM6 MELK MIS18A MND1 MNS1 MYBL2 MYCN NCAPG NCAPH NETO2 NPW NRCAM NUF2 NUSAP1 ORC6 ORM1 ORM2 PARVB PBK PCLAF PCNA PKMYT1 POC1A POGLUT3 POLD3 POLE2 POLQ PPIL1 PRIM1 PRSS35 PSMC3IP RAD51AP1 RAMP2 RECQL4 RFC3 RFC4 RIBC2 RMI2 RRM2 RTKN2 SGO1 SKA1 SLC1A3 SMC1B SOX2 SPC25 TCF4 TEDC2 TIMELESS TK1 TMEM86B TOP2A TRIP13 TUBB2B TYMS UBE2C UBE2T UCHL1 UHRF1 VRK1 WDHD1 WDR62 WDR76 XRCC2 ZNF695 ZWINT

Column: mmc2.xlsx-Sheet1-Unnamed_9
Genes (5): C1orf56 PAGE4 S100A4 SLPI SPRR1B

Column: mmc3.xlsx-Sheet1-Unnamed_1
Genes (399): ABCA2 ABCC3 ABHD2 ABLIM1 ACACA ACSL5 ADAP1 ADGRG1 AGAP3 AGO2 AGRN AK2 AKAP13 AKR1B10 AKT2 ALDH1A1 ALPK3 ANO1 ANP32A ANXA1 ANXA10 ANXA4 ARHGAP23 ARHGAP32 ARHGAP35 ARHGEF1 ARHGEF2 ARVCF ASAP2 ATAD2 ATF6B ATP2C2 AVL9 BBX BCAP31 BCAS1 BHLHE41 BMP4 BPTF BRI3BP BTBD1 C19orf33 CA12 CA9 CALML4 CAPG CAPN8 CD24 CD44 CD47 CD82 CDCA7L CDKN2A CEMIP2 CHD2 CHRAC1 CISD3 CLDN3 CLN6 CMBL CNOT12 COL17A1 COMT CPT1A CRABP2 CRACR2B CREB3L1 CRIP1 CRIP2 CRYBG1 CSDE1 CSPG4 CYP3A5 CYTH2 DAB2IP DAP DCBLD2 DERL1 DGKH DKC1 DNM1 DNM2 EEF2 EFHD2 EFNB1 EGR1 EHF EIF1AX EIF3H EIF3I EIF4B EIF5A EMC10 ENC1 ENTPD6 EPS8 EPS8L1 ERBB3 ERMP1 ETFB ETS2 EWSR1 F5 FAM120A FAM91A1 FANCI FAT1 FBL FBP1 FBXO41 FERMT1 FOS FTH1 G6PD GALNT12 GATD1 GCNT3 GDA GLB1L2 GMDS GNAI1 GNG12 GOLGB1 GOLM2 GPI GPX2 GRAMD1B GTF2I GTF3A GUK1 H2AZ2 HCAR1 HDAC1 HDLBP HERC2 HIRA HK1 HMGA1 HMGB1 HMGN2 HNRNPA2B1 HNRNPK HNRNPR HNRNPUL1 HNRNPUL2 HOXA10 HOXA11 HOXA13 HOXB3 HOXB5 HOXB6 HOXB9 HUWE1 IARS1 IDH2 INF2 IRAK1 ITGA3 ITGA6 ITGB4 ITGB5 ITPR3 IVD IVNS1ABP JUN KDM5C KLF13 KLF5 KLK10 KLK11 KLK6 KRT20 LASP1 LCN2 LENG8 LFNG LGALS3BP LGALS4 LGR4 LIG1 LIMS2 LMNA LPCAT4 LRATD2 LRBA LRP5 LRP8 LRRFIP1 LYZ MAL2 MAOA MARCKSL1 MBNL1 MCF2L MECP2 MET MGAT5 MGLL MLEC MLLT6 MLPH MLXIP MROH6 MRPL13 MSN MT1E MTAP MUC13 MUC5AC MYEOV MYH14 MYO10 MYO18A MYO5C MYOM3 MZF1 NAPRT NBEAL2 NDUFB9 NHERF2 NHSL3 NIBAN2 NIPAL3 NIPSNAP1 NOTCH1 NQO1 NSD1 NSD2 NT5E NTSR1 NUMA1 NYNRIN OCIAD2 OGA ONECUT2 PAPSS2 PAQR5 PARP4 PCDH1 PDCD6 PDZD8 PFN2 PGGHG PHC2 PHLDA2 PHLDB1 PIK3C2B PKM PLA2R1 PLAAT3 PLEC PLEKHA6 PLK2 POF1B POLR1D POMP PPIP5K1 PRKAA1 PROM2 PRXL2B PTK2 PTMA PTPRF PYGB QSOX1 RAB11A RABL6 RAD21 RANBP1 RAP1GAP RARG RASA3 RASEF RBBP4 RCC1 RCC2 REPIN1 RHBDF1 RNASET2 RNF43 RPL10 RPL13A RPL17 RPL18 RPL21 RPL22 RPL23 RPL24 RPL27A RPL3 RPL4 RPLP1 RPLP2 RPS11 RPS17 RPS18 RPS2 RPS4X RPS8 RPS9 RXRA S100A4 S100A6 S100P SACK1H SAMD12 SAPCD2 SCNN1A SDC1 SDHA SEL1L3 SELENOF SEMA4B SERBP1 SERF2 SERPINB1 SH3BGRL3 SH3BP2 SKIL SLC12A2 SLC12A7 SLC1A5 SLC35E2B SLC37A1 SLC38A5 SLC44A4 SLC45A4 SLC6A8 SLC75A1 SLC7A1 SLC7A11 SLITRK6 SMC1A SNCG SNRPD2 SNX1 SORD SORL1 SOX4 SPATA13 SPG21 SPINT2 SPNS2 SPRED1 SQLE SRRM2 SRSF10 ST3GAL1 ST3GAL4 STAT6 STK39 SULF2 TAF15 TANK TCIRG1 TESC TFDP1 THOC2 THRAP3 TJP2 TM4SF4 TMC6 TMEM54 TMEM59 TNFAIP2 TNK2 TNRC18 TNS2 TNS4 TOR4A TP53 TP53BP1 TP53I11 TPPP TPPP3 TRAF7 TRIM29 TRIM31 TRNP1 TSPAN1 TSPAN3 TSPAN8 TUBA4A TXN TXNIP U2AF2 UBA1 UGT1A10 VASP VPS13A VSIG2 WASHC5 WDR90 YBX1 ZDHHC8 ZKSCAN1 ZNF587 ZNF609 ZNF664

Column: mmc3.xlsx-Sheet1-Unnamed_2
Genes (762): AARS1 ABCB1 ABCC2 ACAT1 ACLY ACOT7 ACSL3 ACTB ACTG1 ACTN1 ACTN4 ACTR2 ACTR3 ADAM9 ADAR ADD3 ADGRG6 ADM ADRM1 AGR2 AHCY AHNAK AIMP1 AJUBA ALDH7A1 AMOTL1 AMOTL2 ANKRD1 ANO6 ANXA2 ANXA3 ANXA5 ANXA7 AP1S3 APLP2 APOA1 APOA2 APOB APOBEC3B APOD APOE APP ARCN1 AREG ARF3 ARF4 ARFGAP1 ARHGDIA ARID3A ARL5B ARL6IP1 ARPC2 ARPC3 ASXL1 ATF4 ATIC ATP11A ATP13A3 ATP1A1 ATP1B3 ATP2A2 ATP2C1 ATP5F1A ATP5F1B ATP5F1C ATP5F1E ATP5MC3 ATP5MG ATP5PO ATP6V0E1 ATP6V1E1 ATP6V1G1 ATXN2L AUP1 AURKA AZIN1 B2M B4GALT1 B4GALT5 BCAT1 BCL2L1 BCL9L BEX3 BICC1 BMP7 BSG BZW1 C12orf75 C2orf72 CADM1 CALCOCO2 CALD1 CALM1 CALM2 CALM3 CALR CALU CANX CAPN2 CASK CAST CAVIN1 CBX1 CCAR2 CCNB1 CCND1 CCNYL1 CCT3 CCT4 CCT5 CCT6A CCT7 CCT8 CD55 CD63 CD81 CD9 CD99 CDC42 CDH1 CDH17 CDH3 CDK1 CDK5RAP3 CDV3 CERS2 CFL1 CGN CHORDC1 CKAP5 CKB CLCN5 CLDN4 CLIC1 CLIC4 CLTA CLTC CLU CNN2 CNN3 CNOT1 COL12A1 COL18A1 COL5A2 CORO1C COTL1 COX4I1 COXFA4 CPD CPNE1 CPVL CRIM1 CSE1L CTNNA1 CTNNAL1 CTNNBL1 CTNND1 CTSA CTSB CTSC CTSV CTTN CYB5B CYCS CYFIP1 CYTH3 DAB2 DAG1 DBN1 DDB1 DDOST DDX1 DDX17 DDX21 DDX23 DDX27 DDX3X DDX47 DDX5 DHCR7 DIAPH1 DKK1 DNAJA1 DNMT1 DNMT3B DOCK9 DPM1 DPP4 DPYSL3 DSP DSTN DUSP3 DYNC1H1 DYNC1LI2 DYNLL1 DYNLRB1 ECHS1 EEF1A1 EEF1B2 EEF1D EEF1G EFNB2 EHD1 EI24 EIF1 EIF2S2 EIF2S3 EIF3C EIF3D EIF3E EIF3L EIF3M EIF4A2 EIF4A3 EIF4EBP2 EIF4G2 EIF4H EIF5 EIF5B EIF6 ENTPD4 EPAS1 EPB41L1 EPB41L2 EPCAM ERGIC3 ERP29 EZR F11R FADS1 FAM107B FASN FBLN1 FDFT1 FGB FGG FKBP4 FLII FLNA FLNB FLNC FN1 FOXM1 FOXRED2 FTL FUCA2 FUS FZD5 GAB2 GABARAPL1 GALNT6 GANAB GAPDH GARS1 GATA6 GDI2 GGH GHITM GJA1 GLB1 GLDC GLG1 GLS GLUD1 GNAS GNS GOLGA4 GPC3 GPRC5A GPRC5B GREB1L GSDME GSTO1 GSTP1 GTPBP4 H1-0 H3-3B HADHA HEG1 HEXB HIGD1A HLA-A HLA-C HM13 HMGCR HMGCS1 HMGN1 HMGN3 HNF4A HNRNPA3 HNRNPDL HNRNPH1 HNRNPH3 HNRNPU HSDL2 HSP90AA1 HSP90AB1 HSP90B1 HSPA4 HSPA5 HSPA8 HSPA9 HSPD1 HSPE1 HSPH1 HYOU1 IARS2 IDH1 IDI1 IFI6 IFNGR1 IGF2 IGF2BP1 IGF2R IL32 IL6ST ILF2 INPPL1 IQGAP2 ITCH ITGAV ITGB1 ITSN1 JPT1 JUP KARS1 KDELR2 KHSRP KIF5B KIRREL1 KITLG KLF6 KPNA2 KPNB1 KRAS KRT18 KRT19 KRT23 KRT8 KSR1 LAMA5 LAMB1 LAMC1 LAMC2 LAMP1 LAMP2 LAPTM4A LAPTM4B LARP4B LBH LCP1 LDHB LGALS3 LMAN2 LMO7 LPCAT3 LRP2 LRPPRC LRRC59 LSR LSS LUC7L3 LY6E M6PR MAGED1 MAP1LC3B MAP4 MAP4K4 MAPRE1 MARCKS MARS1 MBNL3 MCFD2 MCM6 MDH1 MDH2 MDK ME1 MEST MFGE8 MGAT4A MICAL2 MLF2 MMP14 MPRIP MPZL1 MRPL10 MT-ATP6 MT-ATP8 MT-CO1 MT-CO2 MT-CO3 MT-CYB MT-ND1 MT-ND2 MT-ND3 MT-ND4 MT-ND4L MT-ND5 MT-ND6 MTHFD2 MYADM MYBL2 MYH9 MYL12A MYL12B MYL6 MYL9 MYO1B MYO1D MYOF NAALAD2 NABP1 NCAPD2 NCKAP1 NCOA3 NCOA4 NCOA7 NDST1 NDUFC2 NDUFV1 NECTIN2 NELFCD NES NEU1 NFE2L1 NID1 NLRP2 NME2 NMT1 NOLC1 NOP2 NOP56 NPC2 NPEPPS NPM1 NPPB NRCAM NRP1 NSA2 NUDT21 NUDT4 NUTF2 OAT ODC1 OLR1 OPTN OS9 P4HB PABPC1 PACSIN2 PAFAH1B1 PALM2AKAP2 PAPOLA PCBP1 PCBP2 PDIA6 PDLIM1 PEA15 PEG10 PERP PFKP PGAM1 PHB1 PHB2 PICALM PIEZO1 PIGT PKDCC PKP2 PLCG1 PLEKHB2 PLIN2 PLOD1 PLS3 PNN PODXL POFUT1 POGLUT3 POLDIP2 PPA1 PPFIA1 PPM1H PPME1 PPP1CA PPP2CB PPP6R3 PPT1 PRCP PRDX1 PRDX3 PRDX4 PRDX5 PRDX6 PRKCSH PROM1 PRPF8 PRSS23 PRSS8 PSAP PSMA7 PSMB4 PSMD3 PSMD7 PTBP3 PTP4A1 PTPN11 PTTG1IP PXN QPRT RAB11FIP1 RAB1A RAB5C RAB5IF RAB6A RACK1 RAD23B RAE1 RALY RAN RANGAP1 RAP1B RBM17 RBM39 RBP4 RCN1 RDX REEP5 REXO2 RHOA RHOBTB3 RIPOR1 RNF114 RPL12 RPL13 RPL14 RPL15 RPL19 RPL23A RPL27 RPL29 RPL30 RPL31 RPL32 RPL37A RPL38 RPL41 RPL6 RPL7 RPL7A RPL8 RPN1 RPN2 RPS10 RPS12 RPS13 RPS15 RPS15A RPS20 RPS21 RPS23 RPS24 RPS25 RPS27 RPS27A RPS28 RPS29 RPS3 RPS3A RPS7 RPSA RRBP1 RTN4 S100A10 S100A11 S100A14 S100A16 SAMD4A SAR1A SAT1 SBDS SC5D SCAF11 SCARA3 SCD SCRN1 SDC4 SEC23A SEMA6A SEPTIN7 SERINC3 SERPINH1 SET SF3B1 SF3B3 SH3BGRL2 SHISA5 SKP2 SLC1A3 SLC20A1 SLC20A2 SLC25A3 SLC25A37 SLC25A6 SLC2A1 SLC2A3 SLC35B1 SLC35F5 SLC38A1 SLC38A2 SLC39A1 SLC39A14 SLC3A2 SLC40A1 SLC46A1 SLC7A5 SLC7A6 SLC7A7 SLC7A8 SLCO2B1 SMARCD1 SMC3 SMPD4 SMYD2 SNF8 SNRPB SNX2 SNX5 SOCS2 SON SP6 SPAG9 SPATA20 SPATS2L SPCS2 SPTAN1 SPTBN1 SQSTM1 SRSF2 SSB ST13 ST14 STARD7 STAT1 STAU1 STC2 STIP1 STT3A STT3B STX3 SUMO2 SURF4 SVIL TACC1 TAF1D TAGLN TAGLN2 TBC1D4 TCAF1 TCOF1 TCP1 TEAD1 TENT5A TFAM TFRC TGFBI TGM2 TIMP2 TIMP3 TJP1 TLN1 TM4SF1 TM9SF2 TM9SF3 TM9SF4 TMBIM1 TMBIM6 TMED2 TMED9 TMEM106C TMEM123 TMEM245 TMEM45B TMEM97 TMEM98 TMSB4X TNFAIP1 TNFRSF10B TNFRSF11B TNPO1 TNS3 TOMM5 TOP1 TOP2A TPD52L2 TPI1 TPM1 TPM3 TPM4 TPR TPT1 TPX2 TRAM1 TRIM28 TRPC4AP TSPAN13 TSPAN14 TSPAN15 TSR1 TUBA1B TUBA1C TUBB TUBB2A TUBB2B TUBB3 TUBB4B TUBB6 TUFM TWF1 U2AF1 UBA52 UBB UBC UBE2C UBE2V1 UBE2Z UGP2 UQCRC1 USP22 UTRN VAPB VAT1 VCL VCP VDAC1 VDAC2 VIL1 VMP1 VPS26A VPS35 VTN WAC WASHC2A WBP11 WDFY1 WDR1 WSB1 WWC2 XPO1 XRCC5 XRCC6 YAP1 YME1L1 YTHDF1 YWHAB YWHAE YWHAH YWHAQ YWHAZ ZPR1 ZWINT ZYX
